Paper: PMC2700850
Gene lists read by software from the paper's tables and supplementary files (Rummagene). Names were converted to human gene symbols, whatever the organism studied; row order is not kept.

Column: nihms-86780.nxml--Associated_Gene
Caption: IL15KCNN3TBC1D22AGDNFDSCR4ADARPDE10ACD86RDH11ACPPCENTD3KIAA1128LPHN3unknownCCT6BZNF608LEPPARD3BFLJ32310
Genes (16): ACP3, ADAR, ADGRL3, ARAP3, CCSER2, CCT6B, CD86, GDNF, IL15, KCNN3, LEP, PARD3B, PDE10A, RDH11, TBC1D22A, ZNF608
